Paper: PMC10848378 (part 2 of 4)
Source: Rummagene, which extracts columns of genes from supplementary tables. Genes are given as human symbols even where the study used another organism, and not in the table's order.

Column: 13287_2024_3639_MOESM1_ESM.xlsx-Osteo-EVs_Donors-Gene_name_2
Genes (1059): A2M, AARS1, ABCA10, ABI3BP, ACAN, ACLY, ACOT7, ACP2, ACTBL2, ACTC1, ACTG1, ACTN1, ACTN4, ACTR1A, ACTR2, ACTR3, ADAM10, ADAM15, ADAMTS1, ADAMTS12, ADAMTS7, ADAMTSL1, ADD1, ADGRL2, ADGRV1, ADH1B, ADH5, ADSL, ADSS2, AEBP1, AGRN, AHCY, AHNAK, AK1, AKAP12, ALCAM, ALDOA, ALDOC, ALPL, AMPD2, ANGPT1, ANGPTL2, ANGPTL4, ANKFY1, ANKH, ANPEP, ANTXR1, ANXA1, ANXA11, ANXA2, ANXA4, ANXA5, ANXA6, AP1B1, AP1G1, AP1M1, AP1S1, AP2A1, AP2A2, AP2B1, AP2M1, APEH, APEX1, APLP1, APLP2, APMAP, APOB, APOE, APOM, APP, APPL1, APPL2, ARHGAP1, ARHGAP17, ARHGDIA, ARK2C, ARL6IP5, ARL8B, ARMC5, ARPC1A, ARPC1B, ARPC2, ARPC3, ARPC4, ARPC5, ASH1L, ASL, ASPN, ATIC, ATL3, ATP1B3, ATP5F1B, ATP6V1A, ATP6V1B2, ATP6V1E1, ATP6V1H, ATRN, AXL, AZGP1, B4GALT1, BAG2, BASP1, BCAT1, BGN, BLMH, BLVRA, BMP1, BMPER, BRPF1, BSG, BST1, C1QTNF3, C1QTNF5, C1R, C1S, C3, C4A, CA12, CACNA2D1, CAD, CALM3, CALML3, CALML5, CALR, CALU, CAMK2D, CAND1, CAP1, CAP2, CAPN1, CAPN2, CAPNS1, CAPRIN1, CAPZA1, CAPZA2, CAPZB, CARS1, CASK, CASP14, CAST, CAV1, CBR1, CCAR2, CCBE1, CCDC166, CCDC180, CCDC80, CCN2, CCN4, CCT2, CCT3, CCT4, CCT5, CCT6A, CCT7, CCT8, CD109, CD248, CD44, CD59, CD63, CD70, CD81, CD82, CD9, CDC16, CDC37, CDC42, CDH11, CDH13, CDH2, CEMIP, CENPF, CEP85, CFH, CFL1, CFTR, CHD8, CHPF, CHPF2, CHST12, CHST14, CHST3, CHST7, CHSY3, CKAP4, CKB, CLEC11A, CLEC3B, CLIC1, CLIC4, CLIP1, CLSTN1, CLTA, CLTC, CLU, CNDP2, CNN3, CNTNAP5, COG4, COL11A1, COL12A1, COL14A1, COL15A1, COL16A1, COL17A1, COL18A1, COL1A1, COL1A2, COL3A1, COL4A1, COL4A2, COL4A3, COL5A1, COL5A2, COL5A3, COL6A1, COL6A2, COL6A3, COL7A1, COL8A1, COL8A2, COLGALT1, COMMD9, COMP, COPA, COPB1, COPB2, COPE, COPG1, COPS2, COPS3, COPS4, COPS5, COPS6, COPS7A, COPS7B, COPZ1, CORO1B, CORO1C, COTL1, CPA4, CPE, CPNE1, CPNE3, CPQ, CRIM1, CRTAP, CRY1, CRYAB, CSE1L, CSF1, CSPG4, CSTF2, CTHRC1, CTSA, CTSB, CTSD, CTSF, CUL4B, CYFIP1, DAAM2, DAG1, DARS1, DCD, DCN, DCTN1, DCTN2, DDB1, DDX39A, DDX3X, DDX6, DIAPH1, DKK3, DMBT1, DNAJB11, DNAJB4, DNM1L, DNM2, DNPEP, DNTTIP2, DPP3, DPYSL2, DPYSL3, DSG1, DSP, DST, DSTN, DYNC1H1, DYNC1I2, DYNC1LI1, ECM1, ECM2, ECPAS, EDIL3, EEA1, EEF1A1, EEF1B2, EEF1G, EEF2, EFEMP1, EFEMP2, EHD1, EHD2, EHD4, EIF2B1, EIF3A, EIF3B, EIF3E, EIF3F, EIF3G, EIF3I, EIF3L, EIF3M, EIF4A1, EIF4A3, EIF6, EMC7, EMILIN1, ENAH, ENO1, ENPP1, ENPP2, EPB41L2, EPHA2, EPHX1, EPRS1, EPS15L1, ERAP1, ERAP2, ERO1A, ERP44, ESD, ESM1, ETF1, EXT1, EXT2, EZR, F10, FAM114A1, FAM20A, FAM43A, FAP, FARP1, FARSA, FASN, FAT1, FAT4, FBLN1, FBLN5, FBLN7, FBN1, FBN2, FBXO8, FCHSD2, FERMT2, FH, FHL2, FKBP10, FKBP5, FKBP9, FLII, FLNA, FLNB, FLNC, FLOT1, FLOT2, FMOD, FN1, FN3KRP, FNDC1, FNTA, FRMPD1, FSCN1, FST, FSTL1, FSTL3, FTH1, FTL, G6PD, GAA, GALNT5, GANAB, GAPDH, GAREM2, GAS6, GASK1B, GBA1, GCC1, GCN1, GDI1, GDI2, GET3, GFPT1, GFUS, GGT5, GHITM, GIT1, GLA, GLUL, GNA14, GNAI2, GNAS, GNB1, GNPDA1, GNPTG, GNS, GOLGA1, GOLM1, GOLT1B, GOPC, GPC1, GPC4, GPC6, GPHN, GPI, GPNMB, GPS1, GRN, GSN, GSR, GSTO1, GSTP1, GUSB, H2AC20, H2BC21, H3-3A, H4C1, H6PD, HACD3, HAL, HAPLN1, HAPLN3, HARS1, HDLBP, HEG1, HEXA, HEXB, HGF, HIP1, HK1, HLA-A, HMCN1, HNRNPA3, HNRNPD, HNRNPF, HNRNPH2, HNRNPK, HSP90AA1, HSP90AB1, HSP90B1, HSPA13, HSPA1B, HSPA4, HSPA5, HSPA8, HSPB1, HSPD1, HSPG2, HSPH1, HTRA1, HUWE1, HYOU1, IARS1, IDE, IDH1, IDUA, IFI16, IGF2R, IGFBP2, IGFBP3, IGFBP4, IGFBP6, IGFBP7, IGSF8, IL6ST, ILF2, ILF3, INHBA, IPO5, IPO7, IPO9, IQGAP1, ISLR, ITGA11, ITGA3, ITGA5, ITGAV, ITGB1, ITGB5, ITGBL1, ITK, ITM2B, JAG1, JAM3, JCHAIN, JUP, KARS1, KCTD12, KIAA1549, KIAA1549L, KIF13B, KIF5B, KIFBP, KLC1, KPLCE, KPNA3, KPNA4, KPNB1, KPRP, KRAS, KRT1, KRT2, KRT6B, KTN1, LAMA1, LAMA2, LAMA3, LAMA4, LAMA5, LAMB1, LAMB2, LAMC1, LAMC2, LAMP1, LAMP2, LAP3, LARS1, LATS2, LCN2, LDHA, LDHB, LDLR, LEPR, LGALS1, LGALS3BP, LIPA, LMBRD1, LMNA, LMNB1, LMNB2, LNPEP, LOX, LOXL1, LOXL2, LRBA, LRP1, LRP1B, LRPAP1, LRRC17, LRRFIP1, LTBP1, LTBP2, LTBP3, LTF, LUM, MACF1, MAMDC2, MAN1A1, MAN1B1, MAN2A1, MAN2B1, MANBA, MAP1A, MAP1B, MAP2K1, MAP4, MAPK1, MAPRE2, MARCKS, MCFD2, MDH1, ME1, MEAK7, MED12L, MEGF6, MEGF8, MEGF9, MET, MFAP2, MFAP4, MFAP5, MFGE8, MGAT4B, MGAT5, MINPP1, MMP11, MMP14, MMP2, MOB4, MPRIP, MRC2, MRGPRF, MSN, MTAP, MTCL1, MUC1, MVP, MXRA5, MXRA8, MYADM, MYH10, MYH7, MYH9, MYL1, MYL12B, MYL6, MYO1C, MYOF, NAB2, NAGK, NAGLU, NAMPT, NARS1, NASP, NBL1, NCSTN, NDNF, NELL1, NEO1, NFKBIE, NIBAN2, NID1, NID2, NME1, NMT2, NNMT, NOMO2, NOTCH2, NOTCH3, NPC1, NPEPPS, NPR3, NQO1, NRBP1, NRP1, NRP2, NT5E, NUCB1, NUCB2, NUDCD1, NUMA1, NUTF2, OBSCN, OGA, OLA1, OLFML2A, OLFML2B, OLFML3, OMD, OPTN, OS9, OSBPL1A, OTUB1, P3H1, P3H3, P4HA1, P4HA2, P4HB, PA2G4, PABPC1, PABPC4, PAFAH1B1, PAICS, PAM, PAMR1, PAPPA, PARP4, PARVA, PCBP1, PCDH18, PCDHA9, PCDHB7, PCDHGA10, PCDHGA11, PCDHGA6, PCDHGC3, PCDHGC5, PCOLCE, PDCD6IP, PDGFC, PDGFRA, PDGFRB, PDIA3, PDIA6, PDXK, PEA15, PFDN4, PFDN5, PFKL, PFKP, PFN1, PGAM1, PGD, PGK1, PGM1, PGM3, PHGDH, PICALM, PIP, PKD1, PKLR, PKM, PKP1, PLA2G15, PLA2R1, PLAT, PLAU, PLBD2, PLCB3, PLCD1, PLEC, PLIN3, PLOD1, PLOD2, PLOD3, PLPP3, PLS3, PLSCR3, PLTP, PLXDC2, PLXNB2, PODN, POFUT2, POLR3B, POSTN, PPFIBP1, PPIA, PPIB, PPIC, PPP1CA, PPP2CB, PPP2R1A, PPP2R2D, PRCP, PRDX1, PRDX2, PRDX4, PRDX6, PRELP, PRG4, PRKAG1, PRKAR2A, PRKCSH, PRKDC, PRKG2, PRMT1, PROS1, PRPS2, PRSS23, PSAP, PSG5, PSMA1, PSMA2, PSMA3, PSMA4, PSMA5, PSMA6, PSMA7, PSMB1, PSMB10, PSMB2, PSMB3, PSMB4, PSMB5, PSMB6, PSMB7, PSMB8, PSMB9, PSMC1, PSMC2, PSMC3, PSMC4, PSMC5, PSMC6, PSMD1, PSMD11, PSMD12, PSMD13, PSMD14, PSMD2, PSMD3, PSMD6, PSMD7, PSME1, PSME3, PTGIS, PTK7, PTPRG, PTPRK, PTPRS, PTX3, PXDN, PYGB, PYGL, QSOX1, QSOX2, RAB10, RAB14, RAB1A, RAB1B, RAB23, RAB2A, RAB7A, RABEP1, RABEP2, RACK1, RALA, RALGAPB, RAN, RANBP9, RAP1B, RAP1GDS1, RAPH1, RARRES1, RARS1, RBBP4, RBL2, RCN1, RCN3, RDX, RHOA, RHOC, RMDN3, RNH1, RNPEP, RO60, ROCK2, RPGRIP1L, RPL10A, RPL11, RPL12, RPL17, RPL18, RPL23, RPL27, RPL35A, RPL6, RPLP0, RPLP2, RPS11, RPS13, RPS15A, RPS16, RPS17, RPS18, RPS2, RPS20, RPS27L, RPS3, RPS3A, RPS4X, RPS5, RPS7, RPS9, RPSA, RRAS, RRBP1, RTN4, RUVBL1, RUVBL2, S100A10, S100A11, S100A6, S100A7, S100A8, S100A9, SACK1A, SALL3, SBDS, SCARB2, SCFD1, SCRN1, SCUBE3, SDC1, SDC2, SDC4, SDCBP, SDF4, SEC23A, SEC24A, SEC24C, SEC24D, SEC31A, SEMA3C, SEMA4C, SEMA5A, SEMA7A, SEPTIN11, SEPTIN7, SEPTIN9, SERPINA1, SERPINA3, SERPINB3, SERPINB4, SERPINB6, SERPINE1, SERPINE2, SERPINF1, SERPING1, SERPINH1, SERPINI1, SFN, SFPQ, SHC1, SLC1A5, SLC25A51, SLC2A1, SLC39A14, SLC3A2, SLC44A1, SLC44A2, SLIT2, SLIT3, SLK, SMS, SND1, SNED1, SOD3, SON, SORT1, SPAG9, SPARC, SPIN4, SPOCK1, SPTAN1, SPTBN1, SRGN, SRM, SRP14, SRPX, SRPX2, SSC4D, SSC5D, STAB2, STAM, STAT1, STC2, STK10, STOM, STRAP, STX12, SULF1, SURF4, SUSD5, SVEP1, SYNCRIP, TAGLN, TAGLN2, TALDO1, TARS1, TCP1, TEF, TERT, TFG, TGFB1, TGFB1I1, TGFBI, TGFBR3, TGM2, TGM3, THBS1, THBS2, THBS3, THY1, TIAM1, TIMP1, TIMP2, TIMP3, TKT, TLN1, TLN2, TNC, TNFAIP6, TNFRSF11B, TNPO1, TNXB, TOR1B, TP53BP1, TPI1, TPM1, TPM3, TPM4, TPP1, TPP2, TPR, TPT1, TRIM28, TRIM61, TRIP11, TRNT1, TSN, TSNAX, TSPAN14, TSPAN3, TSPAN4, TSPAN5, TTYH3, TUBA1A, TUBA4A, TUBB, TUBB2A, TUBB3, TUBB4A, TUBB4B, TWF1, TWSG1, TXN, TXNDC5, TXNL1, TYMP, UAP1, UBA1, UBA52, UBE2O, UGDH, UGGT1, UGP2, USO1, USP14, USP5, USP9Y, UTRN, VAC14, VASN, VASP, VAT1, VBP1, VCAM1, VCAN, VCL, VCP, VIM, VPS33A, VPS35, VTI1B, WARS1, WASF2, WDR1, WDR26, WNT5A, WNT5B, XPNPEP1, XPO1, XPOT, XRCC5, XRCC6, XYLT1, XYLT2, YBX3, YKT6, YWHAB, YWHAE, YWHAG, YWHAH, YWHAQ, YWHAZ, ZDBF2, ZNF607

Column: 13287_2024_3639_MOESM1_ESM.xlsx-Osteo-EVs_Donors-Osteo-EVs_D1_Osteo-EVs_D2_Osteo-EVs_D3
Genes (873): A2M, AARS1, ABCA10, ABI3BP, ACAN, ACLY, ACOT7, ACP2, ACTBL2, ACTC1, ACTG1, ACTN1, ACTN4, ACTR1A, ACTR2, ACTR3, ADAM10, ADAM15, ADAMTS1, ADAMTS12, ADAMTS7, ADAMTSL1, ADD1, ADGRL2, ADGRV1, ADH5, ADSL, ADSS2, AEBP1, AGRN, AHCY, AHNAK, AK1, AKAP12, ALCAM, ALDOA, ALDOC, ALPL, AMPD2, ANGPT1, ANGPTL2, ANGPTL4, ANKH, ANPEP, ANXA1, ANXA2, ANXA5, ANXA6, AP1B1, AP1G1, AP1M1, AP2A1, AP2A2, AP2B1, AP2M1, APEH, APEX1, APLP1, APLP2, APMAP, APOB, APOE, APOM, APP, APPL1, APPL2, ARHGAP1, ARHGDIA, ARK2C, ARL6IP5, ARL8B, ARMC5, ARPC1A, ARPC1B, ARPC2, ARPC3, ARPC4, ARPC5, ASH1L, ASL, ASPN, ATL3, ATP5F1B, ATP6V1A, ATP6V1B2, ATRN, AXL, B4GALT1, BAG2, BASP1, BGN, BLMH, BMP1, BST1, C1QTNF5, C1R, C1S, C3, CA12, CACNA2D1, CAD, CALM3, CALML5, CALR, CALU, CAMK2D, CAND1, CAP1, CAP2, CAPN1, CAPN2, CAPNS1, CAPZA1, CAPZA2, CAPZB, CARS1, CASK, CASP14, CAST, CBR1, CCAR2, CCBE1, CCDC180, CCDC80, CCN2, CCN4, CCT2, CCT3, CCT4, CCT5, CCT6A, CCT7, CCT8, CD109, CD248, CD44, CD59, CD63, CD81, CD82, CD9, CDC16, CDC37, CDC42, CDH11, CDH2, CEMIP, CENPF, CFH, CFL1, CFTR, CHD8, CHPF, CHPF2, CHST12, CHST14, CHST3, CHST7, CHSY3, CKAP4, CLEC11A, CLIC1, CLIC4, CLIP1, CLSTN1, CLTA, CLTC, CLU, CNDP2, CNN3, CNTNAP5, COG4, COL11A1, COL12A1, COL14A1, COL15A1, COL16A1, COL17A1, COL18A1, COL1A1, COL1A2, COL3A1, COL4A1, COL4A2, COL4A3, COL5A1, COL5A2, COL5A3, COL6A1, COL6A2, COL6A3, COL7A1, COL8A1, COLGALT1, COMMD9, COMP, COPA, COPB1, COPB2, COPG1, COPS2, COPS4, COPS5, COPS7A, COPS7B, COPZ1, CORO1C, COTL1, CPA4, CPQ, CRTAP, CRY1, CSE1L, CSF1, CSPG4, CSTF2, CTHRC1, CTSA, CTSB, CTSD, CTSF, CUL4B, CYFIP1, DAAM2, DAG1, DARS1, DCN, DCTN1, DCTN2, DDB1, DDX39A, DDX3X, DDX6, DIAPH1, DKK3, DNAJB11, DNAJB4, DNM1L, DNM2, DNPEP, DNTTIP2, DPP3, DPYSL2, DPYSL3, DSG1, DSP, DST, DSTN, DYNC1H1, DYNC1LI1, ECM1, ECM2, EDIL3, EEA1, EEF1A1, EEF1B2, EEF1G, EEF2, EFEMP1, EFEMP2, EHD1, EHD2, EIF2B1, EIF3A, EIF3B, EIF3F, EIF3L, EIF3M, EIF4A1, EMC7, EMILIN1, ENAH, ENO1, ENPP1, ENPP2, EPB41L2, EPHX1, EPRS1, EPS15L1, ERAP1, ERAP2, ERO1A, ERP44, ESM1, EXT1, EZR, F10, FAM20A, FAP, FARP1, FASN, FAT1, FAT4, FBLN1, FBLN5, FBLN7, FBN1, FBN2, FCHSD2, FERMT2, FH, FKBP10, FKBP5, FKBP9, FLII, FLNA, FLNB, FLNC, FLOT1, FMOD, FN1, FNDC1, FNTA, FRMPD1, FSCN1, FST, FSTL1, FSTL3, FTH1, GAA, GALNT5, GANAB, GAPDH, GAS6, GASK1B, GBA1, GCN1, GDI2, GFPT1, GGT5, GHITM, GIT1, GNA14, GNAI2, GNB1, GNPTG, GNS, GOLM1, GOLT1B, GOPC, GPC1, GPC4, GPC6, GPHN, GPI, GPS1, GRN, GSN, GSR, GSTO1, GSTP1, GUSB, H2AC20, H2BC21, H3-3A, H4C1, H6PD, HAPLN1, HAPLN3, HARS1, HEG1, HEXA, HEXB, HGF, HIP1, HK1, HLA-A, HMCN1, HNRNPD, HNRNPF, HNRNPK, HSP90AA1, HSP90AB1, HSP90B1, HSPA13, HSPA1B, HSPA4, HSPA5, HSPA8, HSPB1, HSPD1, HSPG2, HSPH1, HTRA1, HUWE1, HYOU1, IARS1, IDE, IDUA, IFI16, IGF2R, IGFBP3, IGFBP6, IGFBP7, IGSF8, ILF2, ILF3, INHBA, IPO5, IPO7, IPO9, IQGAP1, ISLR, ITGA11, ITGA3, ITGA5, ITGAV, ITGB1, ITGB5, ITGBL1, ITK, JAG1, JAM3, JCHAIN, KARS1, KCTD12, KIF13B, KIF5B, KIFBP, KLC1, KPNA3, KPNA4, KPNB1, KPRP, KRAS, KRT1, KRT2, KTN1, LAMA1, LAMA2, LAMA3, LAMA4, LAMA5, LAMB1, LAMB2, LAMC1, LAMC2, LAMP1, LAMP2, LAP3, LARS1, LDHA, LDHB, LDLR, LEPR, LGALS1, LGALS3BP, LMNA, LMNB1, LMNB2, LNPEP, LOXL1, LOXL2, LRP1, LRPAP1, LRRFIP1, LTBP1, LTBP2, LTBP3, LUM, MACF1, MAMDC2, MAN1A1, MAN1B1, MAN2A1, MAN2B1, MANBA, MAP1A, MAP1B, MAP2K1, MAP4, MAPK1, MAPRE2, MARCKS, MDH1, MED12L, MEGF8, MET, MFAP2, MFAP4, MFAP5, MFGE8, MGAT5, MINPP1, MMP11, MMP14, MMP2, MPRIP, MRC2, MSN, MTCL1, MVP, MXRA5, MXRA8, MYADM, MYH10, MYH7, MYH9, MYL1, MYL12B, MYL6, MYOF, NAB2, NAGK, NAGLU, NAMPT, NASP, NBL1, NCSTN, NDNF, NELL1, NEO1, NIBAN2, NID1, NID2, NME1, NMT2, NNMT, NOMO2, NOTCH2, NOTCH3, NPC1, NPEPPS, NPR3, NQO1, NRBP1, NRP1, NRP2, NT5E, NUCB1, NUCB2, NUDCD1, NUMA1, NUTF2, OBSCN, OGA, OLA1, OLFML2A, OLFML2B, OLFML3, OMD, OPTN, OS9, OSBPL1A, OTUB1, P3H1, P3H3, P4HA1, P4HA2, P4HB, PABPC1, PABPC4, PAFAH1B1, PAICS, PAMR1, PAPPA, PARP4, PCBP1, PCDH18, PCDHA9, PCDHB7, PCDHGC3, PCOLCE, PDCD6IP, PDGFC, PDGFRA, PDGFRB, PDIA3, PDIA6, PFDN4, PFDN5, PFKL, PFKP, PFN1, PGAM1, PGD, PGK1, PGM1, PGM3, PHGDH, PKD1, PKM, PLA2G15, PLA2R1, PLAT, PLAU, PLBD2, PLCB3, PLEC, PLIN3, PLOD1, PLOD2, PLOD3, PLS3, PLSCR3, PLTP, PLXDC2, PLXNB2, PODN, POFUT2, POLR3B, POSTN, PPFIBP1, PPIA, PPIB, PPIC, PPP1CA, PPP2CB, PPP2R1A, PPP2R2D, PRCP, PRDX1, PRDX2, PRDX4, PRDX6, PRELP, PRKCSH, PRKDC, PRMT1, PROS1, PRSS23, PSAP, PSG5, PSMA1, PSMA2, PSMA3, PSMA4, PSMA5, PSMA6, PSMA7, PSMB1, PSMB10, PSMB2, PSMB3, PSMB4, PSMB5, PSMB6, PSMB7, PSMB8, PSMB9, PSMC1, PSMC2, PSMC3, PSMC5, PSMD1, PSMD11, PSMD12, PSMD13, PSMD14, PSMD2, PSMD3, PSMD6, PSMD7, PSME1, PSME3, PTGIS, PTK7, PTPRG, PTPRK, PTX3, PXDN, PYGB, PYGL, QSOX1, QSOX2, RAB10, RAB14, RAB1B, RAB7A, RABEP1, RABEP2, RACK1, RALGAPB, RAN, RAP1B, RARRES1, RBBP4, RBL2, RCN1, RCN3, RDX, RHOC, RMDN3, RNH1, ROCK2, RPGRIP1L, RPL10A, RPL11, RPL12, RPL17, RPL18, RPL23, RPL27, RPL35A, RPLP0, RPLP2, RPS11, RPS13, RPS15A, RPS16, RPS17, RPS18, RPS2, RPS20, RPS27L, RPS3, RPS3A, RPS4X, RPS5, RPS9, RPSA, RRAS, RRBP1, RTN4, RUVBL1, RUVBL2, S100A11, S100A6, SACK1A, SCARB2, SCFD1, SCUBE3, SDC1, SDC2, SDC4, SDCBP, SDF4, SEC23A, SEC24D, SEC31A, SEMA4C, SEMA5A, SEMA7A, SERPINA3, SERPINB6, SERPINE1, SERPINE2, SERPINF1, SERPING1, SERPINH1, SERPINI1, SFPQ, SLC1A5, SLC25A51, SLC2A1, SLC3A2, SLC44A1, SLIT3, SLK, SMS, SND1, SNED1, SON, SPAG9, SPARC, SPOCK1, SPTAN1, SPTBN1, SRGN, SRP14, SRPX, SRPX2, SSC4D, SSC5D, STAB2, STAT1, STC2, STOM, SULF1, SUSD5, SVEP1, SYNCRIP, TAGLN, TAGLN2, TARS1, TCP1, TEF, TERT, TFG, TGFB1, TGFB1I1, TGFBI, TGFBR3, TGM2, THBS1, THBS2, THBS3, THY1, TIAM1, TIMP1, TIMP2, TIMP3, TKT, TLN1, TNC, TNFAIP6, TNFRSF11B, TNXB, TOR1B, TP53BP1, TPI1, TPM1, TPM3, TPM4, TPP1, TPP2, TPR, TRIM28, TRIM61, TRIP11, TRNT1, TSN, TSNAX, TSPAN14, TSPAN3, TSPAN4, TSPAN5, TTYH3, TUBA1A, TUBA4A, TUBB, TUBB2A, TUBB3, TUBB4A, TUBB4B, TWF1, TXNDC5, TXNL1, UAP1, UBA1, UBA52, UBE2O, UGDH, UGGT1, UGP2, USO1, USP14, USP5, UTRN, VAC14, VASN, VASP, VAT1, VBP1, VCAM1, VCAN, VCL, VCP, VIM, VPS33A, VTI1B, WARS1, WASF2, WDR1, WDR26, WNT5A, WNT5B, XPNPEP1, XPO1, XPOT, XRCC5, XRCC6, XYLT1, XYLT2, YKT6, YWHAB, YWHAE, YWHAG, YWHAH, YWHAQ, YWHAZ, ZDBF2, ZNF607

Column: 13287_2024_3639_MOESM1_ESM.xlsx-All-Naïve-EV_data-T_Gene_name
Genes (923): A2M, AARS1, ABCA10, ABI3BP, ACAN, ACBD3, ACLY, ACOT7, ACP2, ACTC1, ACTG1, ACTN1, ACTN4, ACTR1A, ACTR2, ACTR3, ADAM10, ADAM15, ADAMTS1, ADAMTS12, ADAMTS7, ADAMTSL1, ADD1, ADGRL2, ADGRV1, ADH5, ADK, ADSL, AEBP1, AGRN, AHCY, AHNAK, AIMP1, AK1, AKAP12, ALCAM, ALDOA, ALDOC, ALPL, AMPD2, ANGPT1, ANGPTL2, ANGPTL4, ANKFY1, ANPEP, ANTXR1, ANXA1, ANXA2, ANXA5, ANXA6, AP1B1, AP1G1, AP1M1, AP2A1, AP2A2, AP2B1, AP2M1, APEH, APEX1, APLP1, APLP2, APMAP, APOB, APOE, APOM, APP, APPL1, APPL2, ARHGAP1, ARHGAP17, ARHGDIA, ARK2C, ARL6IP5, ARL8B, ARMC5, ARPC1A, ARPC1B, ARPC2, ARPC3, ARPC4, ARPC5, ASL, ATL3, ATP5F1B, ATP6V1A, ATP6V1B2, ATP6V1H, ATRN, AXL, B4GALT1, BAG2, BASP1, BGN, BLMH, BMP1, BMPER, BROX, BST1, C1QTNF5, C1R, C1S, C3, CA12, CACNA2D1, CAD, CALML5, CALR, CALU, CAMK2D, CAND1, CAP1, CAP2, CAPN1, CAPN2, CAPNS1, CAPZA1, CAPZA2, CAPZB, CARS1, CASK, CASP14, CAST, CBS, CCAR2, CCBE1, CCDC180, CCDC80, CCN2, CCN4, CCT2, CCT3, CCT4, CCT5, CCT6A, CCT7, CCT8, CD109, CD248, CD276, CD44, CD59, CD63, CD70, CD81, CD82, CD9, CDC16, CDC37, CDC42, CDH11, CEMIP, CENPF, CFH, CFL1, CFTR, CHD8, CHPF, CHPF2, CHST12, CHST14, CHST3, CHSY3, CKAP4, CLEC11A, CLIC1, CLIC4, CLIP1, CLSTN1, CLTA, CLTC, CLU, CMPK1, CNDP2, CNN3, COASY, COL11A1, COL12A1, COL14A1, COL15A1, COL16A1, COL17A1, COL18A1, COL1A1, COL1A2, COL3A1, COL4A1, COL4A2, COL4A3, COL5A1, COL5A2, COL5A3, COL6A1, COL6A2, COL6A3, COL7A1, COL8A1, COLGALT1, COMMD9, COMP, COPA, COPB1, COPB2, COPG1, COPS2, COPS4, COPS5, COPS7A, COPS7B, COPZ1, CORO1C, COTL1, CPA4, CPQ, CRTAP, CRY1, CSE1L, CSF1, CSPG4, CSRP1, CSTF2, CTHRC1, CTNNA2, CTSA, CTSB, CTSD, CTSF, CTSG, CUL4B, CYFIP1, DAAM2, DAG1, DARS1, DCN, DCTN1, DCTN2, DDB1, DDX17, DDX39A, DDX3X, DDX6, DHX15, DHX9, DIAPH1, DKK3, DMBT1, DNAJA1, DNAJA2, DNAJB11, DNAJB4, DNM1L, DNM2, DNPEP, DNTTIP2, DPP3, DPYSL2, DPYSL3, DSG1, DSP, DST, DSTN, DYNC1H1, DYNC1LI1, ECM1, ECM2, EDIL3, EEA1, EEF1A1, EEF1B2, EEF1D, EEF1G, EEF2, EFEMP1, EFEMP2, EHD1, EHD2, EIF2B1, EIF3A, EIF3B, EIF3D, EIF3F, EIF3I, EIF3L, EIF3M, EIF4A1, EMC7, EMILIN1, EML4, ENO1, ENPP1, ENPP2, EPB41L2, EPHX1, EPRS1, ERAP1, ERO1A, ERP44, ESD, EXT1, EXTL2, EZR, FAM20A, FAM234A, FAP, FARP1, FASN, FAT1, FAT4, FBLN1, FBLN2, FBLN5, FBLN7, FBN1, FBN2, FBXO8, FCHSD2, FERMT2, FH, FKBP10, FKBP9, FLII, FLNA, FLNB, FLNC, FLOT1, FMOD, FN1, FNDC1, FNTA, FRMPD1, FSCN1, FSCN3, FST, FSTL1, FTH1, G3BP1, GAA, GALNT2, GALNT5, GANAB, GAPDH, GAS6, GASK1B, GBA1, GCN1, GDI2, GET3, GFPT1, GGT5, GIT1, GNA14, GNAI2, GNB1, GNPDA1, GNPTG, GNS, GOLM1, GOLT1B, GOPC, GPC1, GPC4, GPC6, GPHN, GPI, GPS1, GRN, GSN, GSR, GSTO1, GSTP1, GUSB, H2AC20, H2BC21, H3-3A, H4C1, H6PD, HAPLN1, HAPLN3, HARS1, HAS2, HEG1, HEXA, HEXB, HGF, HIP1, HK1, HLA-A, HLA-C, HMCN1, HNRNPA2B1, HNRNPD, HNRNPF, HNRNPK, HOGA1, HSP90AA1, HSP90AB1, HSP90B1, HSPA13, HSPA1B, HSPA4, HSPA5, HSPA8, HSPB1, HSPD1, HSPG2, HSPH1, HTRA1, HUWE1, HYOU1, IARS1, IDH1, IDUA, IGF2R, IGFBP3, IGFBP7, IGSF8, IKBKG, ILF2, ILF3, INHBA, IPO5, IPO7, IPO9, IQGAP1, ISLR, ITGA11, ITGA3, ITGA5, ITGA7, ITGAV, ITGB1, ITGB5, ITK, IZUMO2, JAG1, JAM3, KARS1, KCTD12, KIAA1549, KIF13B, KIF5B, KLC1, KPLCE, KPNA3, KPNA4, KPNB1, KPRP, KRAS, KRT1, KRT18, KRT2, KRT6B, KTN1, LAMA1, LAMA2, LAMA3, LAMA4, LAMA5, LAMB1, LAMB2, LAMC1, LAMC2, LAMP1, LAMP2, LAP3, LAPTM4A, LARS1, LDHA, LDHB, LDLR, LEPR, LGALS1, LGALS3BP, LMBRD1, LMNA, LMNB1, LMNB2, LNPEP, LOXL1, LOXL2, LRP1, LRPAP1, LRRC15, LRRFIP1, LSAMP, LTBP1, LTBP2, LTBP3, LUM, MACF1, MAMDC2, MAN1A1, MAN1B1, MAN2A1, MAN2B1, MANBA, MAP1B, MAP2K1, MAP4, MAPK1, MAPRE2, MARCKS, MDH1, ME1, MED12L, MEGF6, MEGF8, MET, MFAP2, MFAP4, MFAP5, MFGE8, MGAT5, MIA3, MMP11, MMP14, MMP2, MOB4, MRC2, MRE11, MSN, MTCL1, MTHFD1, MVP, MXRA5, MYADM, MYH10, MYH9, MYL1, MYL12B, MYL6, MYOF, NAB2, NAGK, NAGLU, NAMPT, NANS, NAP1L4, NASP, NBL1, NCSTN, NDNF, NELL1, NEO1, NEU1, NFKBIE, NIBAN1, NIBAN2, NID1, NID2, NME1, NMT2, NNMT, NOMO2, NOTCH2, NOTCH3, NPC1, NPEPPS, NPR3, NQO1, NRBP1, NRL, NRP1, NRP2, NT5E, NUCB1, NUCB2, NUDCD1, NUMA1, NUTF2, OBSCN, OLA1, OLFML2A, OLFML2B, OLFML3, OMD, OS9, OSBPL1A, OTUB1, P3H1, P3H3, P4HA1, P4HA2, P4HB, PABPC1, PAFAH1B1, PAICS, PALLD, PAM, PAMR1, PAPPA, PARP4, PCDH18, PCDHA9, PCDHGA10, PCDHGC3, PCOLCE, PDCD6, PDCD6IP, PDGFRB, PDIA3, PDIA6, PDXK, PFDN5, PFKL, PFKP, PFN1, PGAM1, PGD, PGK1, PGM1, PGM3, PHGDH, PICALM, PIP, PKD1, PKM, PLA2G15, PLAT, PLAU, PLCB3, PLEC, PLEKHO2, PLIN3, PLOD1, PLOD2, PLOD3, PLS3, PLSCR3, PLTP, PLXDC2, PLXNB2, PODN, POFUT2, POLR3B, POSTN, PPFIBP1, PPIA, PPIB, PPIC, PPP1CA, PPP2CB, PPP2R1A, PPP2R2D, PRCP, PRDX1, PRDX2, PRDX4, PRDX6, PRELP, PRKCSH, PRKDC, PRKG2, PRMT1, PROS1, PRSS23, PSAP, PSG5, PSMA1, PSMA2, PSMA3, PSMA4, PSMA5, PSMA6, PSMA7, PSMB1, PSMB10, PSMB2, PSMB3, PSMB4, PSMB5, PSMB6, PSMB7, PSMB8, PSMB9, PSMC1, PSMC2, PSMC3, PSMC5, PSMD1, PSMD11, PSMD12, PSMD13, PSMD14, PSMD2, PSMD3, PSMD6, PSMD7, PSME1, PTGFRN, PTGIS, PTK7, PTPRG, PTPRK, PTX3, PXDN, PYGB, PYGL, QSOX1, RAB10, RAB14, RAB1B, RAB5B, RAB7A, RABEP1, RABEP2, RACK1, RALGAPB, RAN, RAP1B, RBBP4, RCN1, RCN3, RECQL, RFTN1, RHOC, RNH1, ROCK2, RPL10A, RPL11, RPL12, RPL17, RPL18, RPL22, RPL23, RPL27, RPL35A, RPL38, RPL6, RPLP0, RPLP2, RPS15A, RPS16, RPS17, RPS18, RPS2, RPS20, RPS27L, RPS3, RPS3A, RPS4X, RPS5, RPS7, RPS9, RPSA, RRAS, RRBP1, RTN4, RUVBL1, RUVBL2, S100A11, S100A6, S100A9, SACK1A, SALL3, SBDS, SCARB2, SCFD1, SCUBE3, SDC1, SDC2, SDC4, SDCBP, SDF4, SEC22B, SEC23A, SEC24C, SEC24D, SEC31A, SEMA4C, SEMA5A, SEMA7A, SEPTIN11, SEPTIN7, SEPTIN9, SERPINA3, SERPINB3, SERPINB6, SERPINE1, SERPINE2, SERPINF1, SERPING1, SERPINH1, SFN, SFPQ, SHC1, SLC1A5, SLC25A12, SLC2A1, SLC2A3, SLC3A2, SLC44A1, SLIT2, SLIT3, SLK, SMS, SND1, SNED1, SNX6, SON, SPAG9, SPARC, SPIN4, SPOCK1, SPTAN1, SPTBN1, SRGAP2C, SRGN, SRPX, SRPX2, SSB, SSC4D, SSC5D, STAT1, STC2, STK10, STOM, STX12, STXBP3, SUGT1, SULF1, SURF4, SUSD5, SVEP1, SYNCRIP, TAGLN, TAGLN2, TARS1, TCP1, TFG, TGFB1, TGFB1I1, TGFBI, TGM2, TGM3, THBS1, THBS2, THBS3, THY1, TIAM1, TIMP1, TIMP2, TIMP3, TKT, TLN1, TNC, TNFAIP6, TNFRSF11B, TNXB, TOR1B, TP53BP1, TPI1, TPM1, TPM3, TPM4, TPP1, TPP2, TPR, TRIM28, TRIP11, TSNAX, TSPAN14, TSPAN3, TSPAN4, TSPAN5, TTYH3, TUBA1A, TUBA4A, TUBB, TUBB2A, TUBB3, TUBB4A, TUBB4B, TWF1, TXN, TXNDC5, TXNL1, UAP1, UBA1, UBA52, UBE2O, UGDH, UGGT1, UGP2, USO1, USP14, USP5, UTRN, VAC14, VASN, VASP, VAT1, VBP1, VCAM1, VCAN, VCL, VCP, VIM, VPS33A, VTI1B, VWA1, WARS1, WASF2, WDR1, WDR26, WNT5A, WNT5B, XPNPEP1, XPO1, XPOT, XRCC5, XRCC6, XYLT1, XYLT2, YKT6, YWHAB, YWHAE, YWHAG, YWHAH, YWHAQ, YWHAZ, ZDBF2, ZNF521, ZNF607

Column: 13287_2024_3639_MOESM1_ESM.xlsx-Unique_Naïve-EVs-T_Gene_name
Genes (147): ANXA11, ANXA4, ANXA7, ARCN1, ARF3, ASNS, ATIC, ATP1A1, ATP1B3, ATP2B4, AZGP1, BCAT1, BLVRA, BRPF1, BSG, C1QTNF3, CAV1, CAVIN1, CCDC166, CCDC171, CD1E, CDH13, CKB, CNP, COPE, CORO1B, CPE, CPNE1, CPNE3, CPSF7, CRLF1, CTNNA1, CTNNB1, CTNND1, DCD, DDX1, DSC1, ECPAS, EHD4, EIF2S3, EIF3E, ENG, EPHA2, ETF1, FARSA, FDPS, FKBP4, FLOT2, FN3KRP, G6PD, GAREM2, GBE1, GCC1, GDI1, GJA1, GNAQ, GNAS, GNB2, HDLBP, HNRNPA1L2, HNRNPA3, HNRNPH2, IGFBP2, IGFBP4, JUP, LATS2, LCN2, LMAN2, LOX, LRBA, LRRC17, LTF, MEAK7, MRGPRF, MTAP, MUC1, MYO1B, MYO1C, NAP1L1, NARS1, NGDN, NONO, NPTN, NSF, NUB1, OR1M1, OR4C12, PAFAH1B2, PAPSS2, PARVA, PCBP2, PDLIM5, PEA15, PKP1, PLD3, PLPP3, PRG4, PRKAG1, PRKAR1A, PRKAR2A, PSMC4, PSMC6, RAB1A, RAB23, RAB2A, RAB8A, RALA, RANBP9, RAPH1, RARS1, RNPEP, RPL13, RPL26, RPL9, RTCB, S100A10, S100A8, SCRN1, SEC24A, SEMA3C, SLC16A3, SLC1A4, SLC38A2, SLC39A14, SLC44A2, SMOC1, SOD3, SRM, ST8SIA4, STAT3, STRAP, TALDO1, TK2, TLN2, TMED10, TMEM119, TNPO1, TNS1, TPT1, TUBB6, TYMP, USP47, USP9Y, VAMP7, VARS1, VPS35, YES1

Column: 13287_2024_3639_MOESM1_ESM.xlsx-Naïve-EVs_Donors-Gene_name
Genes (1078): A2M, AARS1, ABCA10, ABI3BP, ACAN, ACLY, ACOT7, ACP2, ACTBL2, ACTC1, ACTG1, ACTN1, ACTN4, ACTR1A, ACTR2, ACTR3, ADAM10, ADAM15, ADAMTS1, ADAMTS12, ADAMTS7, ADAMTSL1, ADD1, ADGRL2, ADGRV1, ADH5, ADK, ADSL, AEBP1, AGRN, AHCY, AHNAK, AK1, AKAP12, ALCAM, ALDOA, ALDOC, ALPL, AMPD2, ANGPT1, ANGPTL2, ANGPTL4, ANKFY1, ANKH, ANPEP, ANTXR1, ANXA1, ANXA11, ANXA2, ANXA4, ANXA5, ANXA6, ANXA7, AP1B1, AP1G1, AP1M1, AP2A1, AP2A2, AP2B1, AP2M1, APEH, APEX1, APLP1, APLP2, APMAP, APOB, APOE, APOM, APP, APPL1, APPL2, ARCN1, ARF3, ARHGAP1, ARHGAP17, ARHGDIA, ARL6IP5, ARL8B, ARMC5, ARPC1A, ARPC1B, ARPC2, ARPC3, ARPC4, ARPC5, ASH1L, ASL, ASNS, ASS1, ATIC, ATL3, ATP1A1, ATP1B3, ATP2B1, ATP2B4, ATP5F1B, ATP6V1A, ATP6V1B2, ATP6V1H, ATRN, AXL, AZGP1, B4GALT1, BAG2, BASP1, BCAT1, BGN, BLMH, BLVRA, BMP1, BMPER, BRPF1, BSG, BST1, C1QTNF3, C1QTNF5, C1R, C1S, C3, CA12, CACNA2D1, CAD, CALD1, CALM3, CALML5, CALR, CALU, CAMK2D, CAND1, CAP1, CAP2, CAPN1, CAPN2, CAPNS1, CAPZA1, CAPZA2, CAPZB, CARS1, CASK, CASP14, CAST, CAV1, CAVIN1, CBR1, CCAR2, CCBE1, CCDC166, CCDC171, CCDC180, CCDC80, CCN2, CCN4, CCT2, CCT3, CCT4, CCT5, CCT6A, CCT7, CCT8, CD109, CD1E, CD248, CD276, CD44, CD59, CD63, CD81, CD82, CD9, CDC16, CDC37, CDC42, CDH11, CDH13, CDH2, CEMIP, CENPF, CFH, CFL1, CFTR, CHD8, CHPF, CHPF2, CHST12, CHST14, CHST3, CHST7, CHSY3, CKAP4, CKB, CLEC11A, CLIC1, CLIC4, CLIP1, CLMP, CLSTN1, CLTA, CLTC, CLU, CMPK1, CNDP2, CNN3, CNP, COL11A1, COL12A1, COL14A1, COL15A1, COL16A1, COL17A1, COL18A1, COL1A1, COL1A2, COL3A1, COL4A1, COL4A2, COL4A3, COL5A1, COL5A2, COL5A3, COL6A1, COL6A2, COL6A3, COL7A1, COL8A1, COL8A2, COLGALT1, COMMD9, COMP, COPA, COPB1, COPB2, COPE, COPG1, COPS2, COPS4, COPS5, COPS7A, COPS7B, COPZ1, CORO1B, CORO1C, COTL1, CPA4, CPE, CPNE1, CPNE3, CPQ, CPSF7, CRLF1, CRTAP, CRY1, CRYAB, CSE1L, CSF1, CSPG4, CSRP1, CSTF2, CTHRC1, CTNNA1, CTNNB1, CTNND1, CTSA, CTSB, CTSD, CTSF, CTSG, CTSK, CUL4B, CYFIP1, DAAM2, DAG1, DARS1, DCD, DCN, DCTN1, DDB1, DDX1, DDX39A, DDX3X, DDX6, DHX9, DIAPH1, DKK3, DMBT1, DNAJA1, DNAJA2, DNAJB11, DNAJB4, DNM1L, DNM2, DNPEP, DNTTIP2, DPP3, DPYSL2, DPYSL3, DSC1, DSG1, DSP, DST, DSTN, DYNC1H1, DYNC1LI1, DYNC1LI2, ECE1, ECM1, ECM2, ECPAS, EDIL3, EEA1, EEF1A1, EEF1B2, EEF1G, EEF2, EFEMP1, EFEMP2, EHD1, EHD2, EHD4, EIF2B1, EIF2S3, EIF3A, EIF3B, EIF3D, EIF3E, EIF3F, EIF3G, EIF3L, EIF3M, EIF4A1, EMC7, EMILIN1, EML4, ENAH, ENG, ENO1, ENPP1, ENPP2, EPB41L2, EPHA2, EPHX1, EPRS1, EPS15L1, EPYC, ERAP1, ERAP2, ERO1A, ERP44, ETF1, EXT1, EZR, F10, FAM114A1, FAM20A, FAM234A, FAP, FARP1, FARSA, FASN, FAT1, FAT4, FBLN1, FBLN5, FBLN7, FBN1, FBN2, FCHSD2, FDPS, FERMT2, FGF7, FHL1, FKBP10, FKBP4, FKBP9, FLII, FLNA, FLNB, FLNC, FLOT1, FLOT2, FMOD, FN1, FN3KRP, FNDC1, FNTA, FRMPD1, FSCN1, FSCN3, FST, FSTL1, FTH1, G6PD, GAA, GALNT2, GALNT5, GANAB, GAPDH, GAREM2, GAS6, GASK1B, GBA1, GBE1, GCC1, GDI1, GDI2, GET3, GFPT1, GGT5, GIT1, GJA1, GNA14, GNAI2, GNAQ, GNAS, GNB1, GNB2, GNPDA1, GNPTG, GNS, GOLM1, GOLT1B, GOPC, GPC1, GPC4, GPC6, GPHN, GPI, GPNMB, GPS1, GRN, GSN, GSR, GSTO1, GSTP1, GUSB, H2AC20, H2BC21, H3-3A, H4C1, H6PD, HAPLN1, HAPLN3, HARS1, HDLBP, HEG1, HEXA, HEXB, HGF, HIP1, HK1, HLA-A, HLA-C, HMCN1, HNRNPA1L2, HNRNPA2B1, HNRNPA3, HNRNPD, HNRNPF, HNRNPH2, HNRNPK, HOGA1, HSP90AA1, HSP90AB1, HSP90B1, HSPA13, HSPA1B, HSPA4, HSPA5, HSPA8, HSPB1, HSPD1, HSPG2, HSPH1, HTRA1, HUWE1, HYOU1, IARS1, IDE, IDH1, IDUA, IFI16, IGF2R, IGFBP2, IGFBP3, IGFBP4, IGFBP6, IGFBP7, IGSF8, IKBKG, ILF2, ILF3, IMPA1, INHBA, IPO5, IPO7, IPO9, IQGAP1, ISLR, ITGA11, ITGA3, ITGA4, ITGA5, ITGA7, ITGAV, ITGB1, ITGB5, ITK, IZUMO2, JAG1, JAM3, JUP, KARS1, KCTD12, KHDC1, KIAA1549, KIF13B, KIF5B, KLC1, KPLCE, KPNA3, KPNA4, KPNB1, KPRP, KRAS, KRT1, KRT18, KRT2, KTN1, LAMA1, LAMA2, LAMA3, LAMA4, LAMA5, LAMB1, LAMB2, LAMC1, LAMP1, LAMP2, LAP3, LAPTM4A, LARS1, LATS2, LCN2, LDHA, LDHB, LDLR, LEPR, LGALS1, LGALS3BP, LMAN2, LMBRD1, LMNA, LMNB1, LMNB2, LNPEP, LOX, LOXL1, LOXL2, LRBA, LRP1, LRRC15, LRRC17, LRRFIP1, LSAMP, LTBP1, LTBP2, LTBP3, LTF, LUM, MACF1, MAMDC2, MAN1A1, MAN1B1, MAN2A1, MAN2B1, MANBA, MAP1B, MAP2K1, MAP4, MAPK1, MAPRE2, MARCKS, MDH1, ME1, MEAK7, MED12L, MEGF6, MEGF8, MET, MFAP2, MFAP4, MFAP5, MFGE8, MGAT4B, MGAT5, MIA3, MINPP1, MMP11, MMP14, MMP2, MRC2, MRE11, MRGPRF, MSN, MTAP, MTCL1, MUC1, MVP, MXRA5, MYADM, MYH10, MYH9, MYL1, MYL12B, MYL6, MYO1B, MYO1C, MYO1D, MYOF, NAB2, NAGK, NAGLU, NAMPT, NANS, NAP1L1, NARS1, NASP, NBL1, NCSTN, NDNF, NDRG1, NELL1, NEO1, NEU1, NFKBIE, NGDN, NIBAN2, NID1, NID2, NME1, NMT2, NNMT, NOMO2, NONO, NOTCH2, NOTCH3, NPC1, NPEPPS, NPR3, NPTN, NQO1, NRBP1, NRL, NRP1, NRP2, NSF, NT5E, NUB1, NUCB1, NUCB2, NUMA1, OBSCN, OLA1, OLFML2A, OLFML2B, OLFML3, OMD, OR1M1, OR4C12, OS9, OSBPL1A, OTUB1, P3H1, P3H3, P4HA1, P4HA2, P4HB, PABPC1, PABPC4, PAFAH1B1, PAFAH1B2, PAICS, PALLD, PAM, PAMR1, PAPPA, PAPSS2, PARP4, PARVA, PCBP1, PCBP2, PCDH18, PCDHA9, PCDHGA10, PCDHGC3, PCOLCE, PDCD6, PDCD6IP, PDGFRA, PDGFRB, PDIA3, PDIA6, PDLIM5, PDXK, PEA15, PFDN5, PFKL, PFKP, PFN1, PGAM1, PGD, PGK1, PGM1, PGM3, PHGDH, PICALM, PKD1, PKM, PKP1, PLA2G15, PLAT, PLAU, PLBD2, PLCB3, PLCD1, PLD3, PLEC, PLEKHO2, PLIN3, PLOD1, PLOD2, PLOD3, PLPP3, PLS3, PLSCR3, PLTP, PLXDC2, PLXNB2, PODN, POFUT2, POLR3B, POSTN, PPFIBP1, PPIA, PPIB, PPIC, PPP1CA, PPP2CB, PPP2R1A, PPP2R2D, PRCP, PRDX1, PRDX2, PRDX4, PRDX6, PRELP, PRG4, PRKAG1, PRKAR1A, PRKAR2A, PRKCSH, PRKDC, PRKG2, PRMT1, PROS1, PRPS2, PRSS23, PSAP, PSG5, PSMA1, PSMA2, PSMA3, PSMA4, PSMA5, PSMA6, PSMA7, PSMB1, PSMB10, PSMB2, PSMB3, PSMB4, PSMB5, PSMB6, PSMB7, PSMB8, PSMB9, PSMC1, PSMC2, PSMC3, PSMC4, PSMC5, PSMC6, PSMD1, PSMD11, PSMD12, PSMD13, PSMD14, PSMD2, PSMD3, PSMD6, PSMD7, PSME1, PTGFRN, PTGIS, PTK7, PTPRG, PTPRK, PTX3, PXDN, PYGB, PYGL, QSOX1, RAB10, RAB14, RAB1A, RAB1B, RAB23, RAB2A, RAB5B, RAB7A, RAB8A, RABEP1, RABEP2, RABGGTA, RACK1, RALA, RALGAPB, RAN, RANBP9, RAP1B, RAPH1, RARRES1, RARS1, RBBP4, RBBP7, RCN1, RCN3, RECQL, RFTN1, RHOC, RNPEP, ROCK2, RPGRIP1L, RPL10A, RPL11, RPL12, RPL13, RPL17, RPL18, RPL22, RPL23, RPL26, RPL27, RPL35A, RPL6, RPL9, RPLP0, RPLP2, RPS15A, RPS16, RPS18, RPS2, RPS20, RPS27L, RPS3, RPS3A, RPS4X, RPS5, RPS7, RPS9, RPSA, RRAS, RRBP1, RTCB, RTN4, RUVBL1, RUVBL2, S100A10, S100A11, S100A6, S100A8, SACK1A, SALL3, SCARB2, SCFD1, SCRN1, SCUBE3, SDC1, SDC4, SDCBP, SDF4, SEC23A, SEC24A, SEC24D, SEC31A, SEMA3C, SEMA4C, SEMA5A, SEMA7A, SEPTIN11, SEPTIN7, SEPTIN9, SERPINA3, SERPINB6, SERPINE1, SERPINE2, SERPINF1, SERPING1, SERPINH1, SERPINI1, SFN, SFPQ, SLC16A3, SLC1A4, SLC1A5, SLC25A51, SLC2A1, SLC2A3, SLC38A2, SLC39A14, SLC3A2, SLC44A1, SLC44A2, SLIT2, SLIT3, SLK, SMOC1, SMS, SND1, SNED1, SNX6, SOD3, SON, SPAG9, SPARC, SPIN4, SPOCK1, SPTAN1, SPTBN1, SRGAP2C, SRGN, SRM, SRPX, SRPX2, SSB, SSC4D, SSC5D, ST8SIA4, STAT1, STAT3, STC2, STEAP4, STK10, STOM, STRAP, STX12, STX2, STXBP3, SUGT1, SULF1, SULF2, SURF4, SUSD5, SVEP1, SYNCRIP, TAGLN, TAGLN2, TALDO1, TARS1, TCP1, TFG, TGFB1, TGFB1I1, TGFBI, TGM2, TGM3, THBS1, THBS2, THBS3, THY1, TIAM1, TIMP1, TIMP2, TIMP3, TK2, TKT, TLN1, TLN2, TMED10, TMEM119, TNC, TNFAIP6, TNFRSF11B, TNPO1, TNS1, TNXB, TOR1B, TP53BP1, TPI1, TPM1, TPM3, TPM4, TPP1, TPP2, TPR, TPT1, TRIM28, TRIP11, TSNAX, TSPAN14, TSPAN3, TSPAN4, TSPAN5, TTYH3, TUBA1A, TUBA4A, TUBB, TUBB2A, TUBB3, TUBB4A, TUBB4B, TUBB6, TWF1, TXNDC5, TXNL1, TYMP, UAP1, UBA1, UBA52, UBE2O, UGDH, UGGT1, UGP2, USO1, USP14, USP47, USP5, USP9Y, UTRN, VAC14, VAMP7, VARS1, VASN, VASP, VAT1, VBP1, VCAM1, VCAN, VCL, VCP, VIM, VPS33A, VPS35, VTI1B, VWA1, WARS1, WASF2, WDR1, WNT5A, WNT5B, XPNPEP1, XPO1, XPOT, XRCC5, XRCC6, XYLT1, XYLT2, YES1, YKT6, YWHAB, YWHAE, YWHAG, YWHAH, YWHAQ, YWHAZ, ZDBF2, ZNF248, ZNF521, ZNF607
